Paper: PMC11871737 (part 1 of 2)
Gene lists read by software from the paper's tables and supplementary files (Rummagene). Names were converted to human gene symbols, whatever the organism studied; row order is not kept.

Column: 12943_2025_2271_MOESM12_ESM.xlsx-Sheet1-Unnamed_1; 12943_2025_2271_MOESM23_ESM.xlsx-table-Supplementary_Table_S13_Feature_genes_selected_by_univariate_logistic_regression_and_LASSO_analysis_for_the_cancer-specific_diagnostic_models
Genes (32): ANKRD36B PPDPF CXCR1 DYNLL1 CKS2 KRT18 NHERF2 VCAN SLC24A4 DNHD1 PROK2 UBE2Q2 RAB32 NT5DC2 KCNH2 GPX4 ALB ADAMTS5 TEAD4 S100A9 CYSTM1 TTN NKTR FCER1G AGO2 MAN1A2 LCN2 SOCS3 S100A8 SMARCA5 TGFB3 DOK4

Column: 12943_2025_2271_MOESM13_ESM.xls-21_genes_standard_curves-Unnamed_1
Genes (10): UBE2Q2 NHERF2 CKS2 AGO2 EAF2 RAB32 SMARCA5 KRT18 NKTR PROK2

Column: 12943_2025_2271_MOESM13_ESM.xls-21_genes_standard_curves-Unnamed_8; 12943_2025_2271_MOESM14_ESM.xls-20_genes_standard_curves-Target_Name_1
Genes (10): DYNLL1 ALB SOCS3 LCN2 PPDPF GPX4 CXCR1 S100A9 S100A8 FCER1G

Column: 12943_2025_2271_MOESM13_ESM.xls-ANKRD36B_NT5DC2_TEAD4_TTN-Target_Name
Genes (5): ANKRD36B TTN TEAD4 DNHD1 NT5DC2

Column: 12943_2025_2271_MOESM13_ESM.xls-UBE2Q2_FCER1G_SMARCA5_ALB_EAF2-Target_Name
Genes (5): ALB FCER1G SMARCA5 UBE2Q2 EAF2

Column: 12943_2025_2271_MOESM14_ESM.xls-20_genes_standard_curves-Target_Name
Genes (9): UBE2Q2 NHERF2 PROK2 KRT18 SMARCA5 NKTR AGO2 RAB32 CKS2

Column: 12943_2025_2271_MOESM17_ESM.xlsx-COAD-Identifications_of_DEGs_between_cancer_and_control_samples_of_COAD_using_corresponding_exoRNA-seq_data
Genes (455): CRYL1 NENF TSPAN15 SSX2IP SMIM5 TRAPPC3L FHL2 TGFB2 KCNMB1 MMP9 CTSA TRPC6 TXNL4B NOS1AP GUCY1A1 DPCD GNG11 PYGL FOSB CD226 ZC3H12B VEGFC HBA2 STOM REXO5 H3C10 ITGB1 SLC50A1 GCOM1 MGAT4B ENKUR PRELID2 PDGFC ITFG1 MTURN GRTP1 ADM UBE2C ITGA2 HPSE ITGA2B TOM1L1 ABCC3 THEM5 FCER1G C21orf58 ZFPM2 SRGN ALOX12 MYL6 MCF2L2 PF4 GPHRB YIF1B SUCNR1 UBXN7 LINS1 CD151 SGMS1 P4HA2 TMEM158 ZNF438 PKHD1L1 YWHAH KLHL13 METTL25B LIMS1 PTGDS ANO6 RPS29 FAXDC2 TMEM165 PHACTR3 SUSD1 ADAM32 TSPAN33 EIF5AL1 CEP70 H2BC12 MYOM1 SCN1B VWA5A C12orf76 ELOVL7 CFAP45 SPOCD1 SLC17A5 L2HGDH FCGR3B LRRC8D JAM3 DYTN MEIS1 CMTM5 ACRBP INKA2 FFAR2 PRKAR2B TSPAN13 GP9 SERPINE2 SERF2 SLC6A4 KCNN3 KIF3C GET1 LAPTM4B MAP1A DPY19L2 MTHFD2L NCK2 MPIG6B KLHDC8B GPX4 CFAP161 TMEM185A MFSD1 PDE5A SERPINI1 IGFBP2 RUFY1 GP6 PDGFA SMOX MFSD2B ME1 PTTG1IP ZNF579 PDE3A CD9 NPR1 GAS2L1 DNM3 WASF3 FAM13B MOCS3 LSMEM1 POLE2 EPDR1 SPINT2 GSAP SLA2 H2BC21 MMD DNM1 ZSCAN9 GLA ST8SIA6 NR2F1 AJM1 GNAS CDK2AP1 SYTL4 MAX PADI4 RAB27B GUCY1B1 RHOBTB3 MED12L PEG10 GRHL1 EPHB1 MMP14 TMSB4X PCSK6 SLC8A3 HACD4 RHOBTB1 ADAM22 PRKAR1B TPM1 DOK6 SIRT5 ERRFI1 GNB5 NDST3 TMEM45A SLC38A9 TDRP NMNAT3 FAM185A SLC45A4 SH2D3A SCARF1 VEPH1 CEACAM3 CD109 PRUNE1 ADAMTS17 FHL1 RGS6 GK DYNC1I1 HOMER2 TUBA4A CRPPA FSIP1 C1orf116 TUBA8 ORC4 TSPAN9 RANBP17 PIPOX H4C14 NID2 ENY2 CCR4 SPPL3 OSBP2 LIPA H2AC6 TUBA1C SCD CABP5 SMYD3 PARD3 ETFA AQP10 PSTPIP2 PLA2G12A CA13 CDC14B MTFR1L ADAMTS5 CNN1 TNFRSF13B TAL1 RAB32 SLC18A2 COL6A3 PNMA1 UIMC1 PCMT1 AGPAT1 PPBP EEF1AKMT1 MMRN1 TTC7B MYL9 FNTB LZIC C12orf75 KCND3 CLEC1B LCN2 PCYT1B ITGB3 MGAM SLC2A3 MPP1 PLOD2 RAP1B TST CFAP70 PPM1L PROSER2 MAGI2 NID1 F13A1 FRMD3 ESAM NPEPL1 CARD19 NUP62CL SPARC BMAL2 NIPA1 LIPH ENDOD1 ZGLP1 SIAE LRRC69 MPO TNNC2 PSRC1 RGS10 MAP3K9 RNF208 TCL1A QTMAN RSU1 RBPMS2 SMIM3 DGKG FSTL1 PTK7 BASP1 OPHN1 SMPD1 STK3 AKAP19 TIMP1 H4C8 TTLL7 FN3K VCL NRGN ZNF287 FAH NDUFB8 LGALS12 F11R NT5M PRR16 PIGC MAP1LC3B2 CORO1C IPPK PRTFDC1 RPL26 REPS2 NDUFA11 VCF2 ACOT7 H2BC11 CLU EGLN3 ATP9A CAMTA1 TNFRSF11A CMTM2 DYNLL1 CAPN5 ST6GAL2 MAP3K5 AIG1 DNAI4 FANCL GSTM4 CTDSPL VIL1 RRAGC APOBR MITF GABBR1 UXS1 CFAP91 PDLIM1 MICOS10 DLG2 MSANTD3 SLC35D2 AMFR TAGLN2 PLXNB3 LIPC NDUFAF3 MCTP1 LTBP1 CYB5R1 SELP MAPK10 SPX TCEA3 C1orf198 TSC22D1 TLK1 ATL1 TNFRSF10C GSTO1 TPM4 ACVR1 PTGS1 MFSD2A LAMA5 ST3GAL4 CXCL3 LDLRAD3 PRH1 CCDC92 MCUR1 ILK PROS1 PAX5 GNAO1 SLC2A13 ARG2 DERA VKORC1L1 P2RY12 DCBLD2 ZC3HAV1L MAOB ASGR1 BEX3 CLEC2L PTK2 P2RX1 TNFSF4 LDHB COX8A TSPAN2 TMEM40 DDAH1 KPNA5 LGALSL TGFB1I1 PHKB SLC25A32 MAN2A1 OBSCN DNAJC16 ATP8A1 TRHDE RAB31 F2R ACER2 ODC1 TWSG1 PRKG1 PRR7 MYEOV RHEB GNA15 ITGB5 GMPR CRAT H3-3A ACSBG1 DAP CDKN3 PER1 MYLK MMP25 DMC1 STON2 MINDY1 LOXL3 FUT8 TM6SF1 SH3BGRL2 MND1 OXTR ACTR3B SH3TC2 TUBB1 ARHGAP10 ADAM9 SLC24A3 SUSD3 PHF7 PTCRA PLAAT1 EGF ARHGAP6 TREML1 BAMBI MCU SH3BGRL3 KCNJ15 GRK4 EFHC2 TPST2 COL24A1 NSUN3

Column: 12943_2025_2271_MOESM17_ESM.xlsx-KIRC-Identifications_of_DEGs_between_cancer_and_control_samples_of_KIRC_using_corresponding_exoRNA-seq_data
Genes (83): ROMO1 ALAS2 JMJD8 CALHM6 CAMK1 CCNE2 SCRG1 BPGM FUT9 BEX2 FAM89B TMA16 EAF2 HIGD2A MUC2 ACTRT2 ADGRG7 CCDC43 CSH1 CCDC78 FAM47C SVIP SNCA SLC26A7 HLA-A SYCP2L TBCCD1 GOT1L1 ATAD1 PRLH LSS DDX24 H3C13 TPGS1 PPID CA1 HBB FAM90A1 SLIRP H3C11 NOMO2 CHCHD1 ACTL7B CKS2 DCAF12L2 CIMAP1B OR1J4 FUT7 HOXA9 TAF11L11 BMP10 NCAM2 CCDC167 IGLL1 ANKRD31 CYB561D2 SDHD TCEA3 MAGEF1 SPIN2B ERBB4 ZNF22 CYFIP1 GALR2 SELENOK CEP83 OR11L1 KRTAP10-2 TKTL2 DUSP19 YIPF7 JAZF1 RAET1L GNPDA2 HLA-DPA1 ELAC1 OTOS DDX28 ACOT8 GPR183 MRPS24 YPEL3 COX14

Column: 12943_2025_2271_MOESM17_ESM.xlsx-LIHC-Identifications_of_DEGs_between_cancer_and_control_samples_of_LIHC_using_corresponding_exoRNA-seq_data
Genes (61): SLC16A3 TTR ALDOB POTEF HPD FGG CLCN7 UQCRHL SLC24A4 EGR3 TNFRSF13B TLCD2 POTEG H4C15 AKR1C2 GABBR1 KRT19 ABO CXCL1 ADAMTS5 FFAR2 H3C14 IL1R2 ADAMTSL4 PTGS2 ALB HP APOB STAB1 H2AC19 TCIRG1 APOE CFH FGB FGA LRP1 PGLYRP1 MAPK8IP3 RAB6D MYO15B PLXNA3 EIF3CL DDX39B CXCL8 MMP9 ARG1 CYP2E1 APOH HRG CPVL NOTCH2 APOA2 U2AF1 HBG2 LAMA5 ORM1 POTEI CENATAC DONSON H2AC18 G0S2

Column: 12943_2025_2271_MOESM17_ESM.xlsx-LUAD-Identifications_of_DEGs_between_cancer_and_control_samples_of_LUAD_using_corresponding_exoRNA-seq_data
Genes (921): ASAH1 IFNGR2 GPSM3 HLA-F MAP3K7CL RAB11A SPX PPP1CB MCTP1 PRKCB AATF PAK1IP1 STMP1 RHOBTB3 TMEM165 SBDS GGNBP2 OST4 PSME1 YWHAE CCNI RSU1 DPYD MAPRE2 PCGF5 R3HDM4 ZNF438 SELP SNX3 HSP90AA1 MORF4L1 H2AC20 NHERF2 PDZK1IP1 RPL29 BBLN TSPAN33 SRP14 PTEN SKP1 TREML1 RASSF3 RBM39 ARF4 SMARCB1 P2RY12 PRUNE1 MAP1LC3B H2BC12 PF4 GNB1 HBA2 PSAP RNF13 YBX3 ELF1 CLCN3 DCAF11 HDGF GABARAPL2 FXYD5 FAM13B SLTM CEP70 SSX2IP HNRNPK GNG11 UBTFL1 DAD1 FKBP8 CEP20 MRPL12 TMED2 PPFIA1 VEGFC SH3BGRL2 DYNLT3 JAK2 BCAP31 SRP9 CNTLN ITGB1 ATP8A1 CAB39 PDCD10 FLI1 FTL TUBB4B RPLP1 S100A8 CEBPD APP MAN1A2 ROCK2 H3-3A FOXD1 POLR3G HNRNPF OSTF1 EPS15 HNRNPA2B1 TMSB10 MFSD1 TRIR CAVIN2 RPL27 ENDOD1 RACK1 LZIC PNMA1 RAB6A CD74 HLA-A AIF1 MARCHF8 CDR2 TMEM50A STUB1 RPL13 GRB14 TXNIP CA2 RAB5IF RPL12 FAU CETN2 EFHD2 HNRNPA1 RAB10 TCEA1 INAFM2 CHMP4B LTBP1 HMGN1 CCND3 PABPC1 MPIG6B PCBP1 TALDO1 EMC2 TRIM58 RUFY1 GGTA1 PUF60 LAMTOR1 HBB HIPK3 CRBN RPLP0 RBX1 ARLN RAB14 H3C2 ARHGAP45 MOB1A RPL10A SET RPL23 CSDE1 PHC3 SERINC3 DENND4A SOCS1 ARPC3 RPL36 JUND RPL32 SERF2 NPM1 CDK2AP1 FGFR1OP2 CATSPERB CLIC4 TIMP1 RPS2 RPL7 CCDC175 KIF2A HMGB2 NEXN ZCCHC17 KCTD20 RWDD4 ZNF185 H2AC12 ARHGAP10 S100A11 CTSA FLNA SYNRG FUNDC1 MBOAT2 FOXN2 TBC1D9B SCO2 CALM3 ATP5PF HLA-DPA1 ZFAND6 BEND2 ATP5F1D ERBIN SLC40A1 UXS1 MORC3 PRR7 ATP5IF1 CLNS1A ITGA2B IVNS1ABP MKRN1 DENND4C PICALM PARK7 TUBA1B CEBPB RPS9 RPS6 SRSF6 CHIC2 WWP1 TUBB1 PRKAR1A TLN1 PIP4P2 NME3 UBXN7 ACTR3 RPS27 DAPP1 MMD STK4 FLOT1 SH3BGRL ZBED6 EFCAB13 MGAT4B LSM1 TMEFF1 USP12 DIAPH1 H2BC7 PIP4K2A OAZ1 BANK1 PSMC4 HNRNPH1 PHKB FCER1G HBA1 ISCA1 UBE2Q2 RIOK3 WDR1 FBL KLF2 PLA2G12A CMTM6 ZYX RPS13 TUBA4A CTTN RPS12 MTMR10 SCFD2 FLII ARHGAP18 RAB27B RAB8B H4C2 VSIG2 THBS1 SERBP1 SMS SOD2 FDFT1 UTF1 CSNK1G3 CFD CD226 S100A6 BMP6 SEPTIN6 SEPTIN5 PKN2 RPS16 ZFP36L2 PPP3R1 NDE1 ARHGDIA MCUR1 LYZ ARPC2 DNAJC3 MRPL23 KIF20B CFL1 SPARC RPS25 INSIG1 ATP5F1E ACAP1 RNF138 SRGN USP1 UBC MT2A FANCL MAF1 PLEK ODC1 PPP1R11 CAP1 ST13 TENT5C AJM1 SLAIN2 DSTN TOP3A RAB1B FIP1L1 ALOX12 NOL7 CAPZA2 EEF1D GPX1 NEIL3 TMDD1 OPA1 HMGN2 RYBP SDCBP H4C5 VCL GADD45A RPSA H4C3 PADI4 RIT1 PSIP1 CANX PABIR2 ORC4 MYL12B DEK TRAPPC1 PTPN12 SLC25A5 C12orf75 MIER1 NCK2 DHRS11 RNF187 RPL6 FNBP4 DDX24 RPL13A DAP RPS7 RPL10 PPBP TRAM1 RNH1 GNA13 PROS1 TIMMDC1 NDUFS1 VPS13A RPL21 SELENOT DAXX BLOC1S6 CNST RPL5 PRRC2A TAB2 YTHDC1 RAB32 ACTB YBX1 UBE2K PCMT1 MYL12A TJP1 RHEB MAZ ARF1 ETFRF1 SHOC2 MYH9 GARIN4 ADIPOR1 H2AC15 VAPA VDAC3 CDKN1C KIF5B MTPN H1-2 RPL14 SPATC1L LKAAEAR1 ZNF430 ANKRD28 NPTN CORO1A CALM1 NT5C3A OTUD1 ALDOA H2AC8 YWHAZ ATF2 VAMP3 PFN1 PPP1R35 CD36 CRKL CTDNEP1 RPL39 H2BC3 RASA3 GSE1 CCNG1 PSMB8 HMGB1 H2AC21 EIF4G3 TAF15 RPS6KA1 CCAR1 S100A9 ARF6 H2BC5 ZFP36 UQCRC2 FYB1 RNF208 MBNL3 TMSB4X FBXW5 PNRC2 RPL3 ATF6B RAP1B PRKAR2B TUBB MISP3 RPL9 PRKACA TCAF1 EIF3J PF4V1 NRIP1 TRAK2 H3C3 NACA TC2N GIMAP4 JUNB MYCT1 GAPDH PTMA IBTK CDV3 YPEL5 ARMCX6 DAB2 PTPRJ RPS15 LSP1 FAM32A ITPRID2 DDX52 SNX6 RPL41 GNG10 GPX4 USF2 SERP1 UBQLN1 RAB8A PTTG1IP EIF4B WAC SEPTIN2 GOLPH3 PHF1 H2BC8 VPS53 LINGO3 TMEM179 PVALB MEA1 BDP1 LRBA RPL35 CLEC1B RPLP2 ARHGAP21 ATG16L1 RPL15 CLDN23 CCDC92 RPL8 NAP1L1 GFI1B LDHA ARHGAP27 AGPAT5 MAX LSM14A BRD2 H2AC11 RDH14 SCYL2 MCU EEF1A1 SH3BGRL3 H2BC11 ARHGDIB TPM3 RAC1 ARHGAP17 PDLIM1 NDUFA1 CALM2 ARPC5 PCMTD1 GSTO1 ZNF367 MYL9 DNM3 RANBP9 RPS8 TAGLN2 NTAN1 ABCF1 PPP1R18 F2R UBE2E3 GTF3C6 ACTR10 CAAP1 ADD3 VIM PSTPIP2 WIPF1 GAS2L1 TPT1 H1-3 ASAP1 ATP6V0E1 UIMC1 HNRNPC PSMA7 PDGFA FBXW7 UBXN4 HOXA4 HNRNPL HLA-DPB1 PSME2 PKM GSAP PPM1A GIMAP7 ATRX SLBP KRTAP21-1 F13A1 SEPTIN7 TGFB1 ACTN1 AKIRIN2 CLU SMNDC1 NRDC MOB1B ANP32B DAZAP2 C11orf58 GPBP1 RAB37 HACD4 CST3 FOXO6 STK26 FERMT3 CUTA PTGES3 PTGER1 HTATSF1 AMD1 CITED4 SUSD1 GDI2 SLC71A1 UBAP2 YWHAB NRGN H2BC9 YWHAQ DAAM1 SNCA HBQ1 LYL1 NUTF2 PRKACB ATP6V1G1 RPS3A B2M IRF7 STK39 PTPN18 RAP2B TSC22D3 ZFAND1 WDR44 FAM246C MMRN1 YWHAH AP1S2 NDUFA3 AGTPBP1 PRPF31 CDC37 PSMB9 H2BC4 MARCHF6 SIRT2 RHBDD1 UQCRH RPL28 PGRMC1 ZMAT2 MSN EIF2AK1 LIMS1 RPS3 PPDPF RBM38 LCP1 UBL4A LARP1B BNIP3L MZT1 UBALD2 EVI2B DMTN ABI1 SOD1 SCLT1 H3C10 TXN RPL38 RGS10 FKBP1A UBE2J1 SMARCA5 CGGBP1 TMEM123 RILPL2 QKI MARCHF2 RAB31 CMPK1 HPRT1 ACTG1 GNAS LST1 RABGAP1L PAN3 HSPA8 H2BC17 RASA1 MINDY1 ZNF84 ARL6IP5 JAM3 ARL8B CCDC85B CORO1C CNOT3 SBNO2 EIF1 RPS27A UBB TMEM167A EIF1AX FTH1 PLAAT1 BEX4 LYN CDKN2D SDCCAG8 NOMO1 VPS28 HSP90AB1 BTF3 EIF5A SNAP23 SRSF8 RPL18A DDX5 MSANTD3 HSPB1 MYL6 NICOL1 RPL30 GUCY1A1 ZNRF2 RAP1A TMEM158 NRN1L HLA-E BRK1 SVIP MFAP3L RGS2 PARN BNIP2 PLXDC2 BARD1 POLR3E GRAP2 ITM2B BROX RNF11 RPL24 MTURN STOM CHD9 GUCY1B1 RAD23B VTI1B RPS11 CDK8 HNRNPR EMC3 PCNP PTP4A2 BIN2 PNRC1 CHCHD2 EEF2 H2AJ POLE2 COTL1 KIF15 MTCH2 CDIP1 SAT1 TLK1 ZC3H6 EID1 KLHDC1 CDC14B NOTCH2NLA AKT3 LYPLAL1 S100A10 DYNLL1 SUZ12 H3-3B DHX16 MNDA PDCD4 H2AC13 EIF4G2 RPL23A SOX18 UBA52 ARL2BP LEPROT CDC42SE2 HIF1A TADA2A RO60 NDUFAF3 EIF1B GLS TMEM140 NAP1L4 EEF1B2 EIF3K NEK7 CCL5 RPL4 ABCC4 NUCKS1 STK24 MAP3K5 RPL27A PRPF8 NDUFS5 PYCARD GNAZ EFHC2 PLEKHF2 ANKRD12 GMPR2 ELOVL7 RPS20 ROCK1 SUMO2 H2AC14 MPP1 SKAP2 AFTPH METTL9 RGS18 WBP2 H2BC21 PDXDC1 MBNL1 C6orf62 PTPRA CCDC7 RPS19 ZNF22 ACRBP RPS18 RPS21 RPL11 CYFIP1 COX7C NCOA4 NUDT3 ANO6 FOXD3 H2AC6 SEMA4D SGMS1 RAB4A YY1AP1 LRRC26 RHOA TBC1D3D HNRNPDL SIAH2 CLIC1 RGPD5 ENDOG NUCLEOLIN SENP6 LGALSL EIF4A2 RHOF PAIP2 GP1BA MAN2A1 CAPZA1 RPL19 PRDX6 CBX3 ATP5F1C BAG6 HOOK3 ALOX5 AZIN1 USP33 IL6ST BEX3 UBXN1 H1-4 RPL36AL GNAQ ITGB3 RAB1A MAPRE1 SKA3 MARF1 AKAP19 RPL7A CHORDC1 RPS28 ACTN4 HES4 NLK RPS23 EGF TPM4 ARHGEF12 CD2AP XK TAOK1 H1-0 MPP7 IQGAP2 SQSTM1 MLH3 RPL34 SNN SERPINB1 ARPP19 PTGS1 POLR2A DCK HBP1 HEMGN ACTR2 PDE5A INPP5D MITD1 HLA-B XKR6 ATF4 TMEM121 ENKUR NDUFA6 ANGPT1 RDH11 TSC22D1 RPS4X APLF GP9 CXCL5 STRN3 MEX3D SUMO3

Column: 12943_2025_2271_MOESM17_ESM.xlsx-OV-Identifications_of_DEGs_between_cancer_and_control_samples_of_OV_using_corresponding_exoRNA-seq_data
Genes (236): CADM2 CSF2RA C13orf46 GATA6 MLC1 PDZK1IP1 CFAP161 KLF5 ITGA2B MAP3K7CL DNAH1 PLCH1 DNHD1 EPS8L1 GSTM2 STAB1 EXPH5 KRT19 NPTN MMRN1 PARVB NEXN XIRP2 CCL5 ITGA2 CD14 PTPRS VIPR1 ZNF185 EVPL PRKAR2B FXYD5 SLC12A7 CLCN3 ITGB1 TUBB1 RPS29 ARMC3 ENKUR RPL26 PANX1 DNM1 AKAP19 NR2F6 PLOD3 SLC49A4 RND3 P3H1 CNNM3 RAB11A MYEOV F2R NAALADL2 DONSON SLC16A3 PPL OSCAR CCPG1 SCFD2 LAD1 HP CXCL8 PKHD1L1 SH2D4A TM6SF1 GNAZ SPG7 AKR1C1 GRB14 ARL6IP5 VEPH1 EFHD1 ERV3-1 RDH11 FAM177B ANO6 PROS1 ENDOD1 TRIM40 WWC1 ZNF385D ACSBG1 CNST TAP2 ADCY6 POLR3G SLC24A3 NRIP1 PCDH9 C3 EGF TTC14 MMD CLU LENG8 AKR1C2 SLC6A4 ERVK3-1 CGN IGF2BP3 NHSL3 NOMO1 PTPRJ NACA2 GFI1B BEND2 CXCL5 PVALB TSPAN32 IL17RA THBS1 SLC5A3 HSPE1 TNNT1 CXCL1 GSDMB CNNM4 TRAPPC3L CD9 PGRMC1 TFPI GALNS KRT18 ATP11A NOTCH2 ID4 ALDH1A3 MYO15B F13A1 PDGFC GP1BA FKBP1B TMEM140 TCEAL2 SH3BGRL2 NINL KRT7 CAVIN2 LRRC8B SREBF1 NRSN2 HBA1 ACTN1 CNNM2 RGS18 G0S2 P2RX1 SDC4 LRP1 CDKN2A ITGB3 NDUFA11 DDX39B CA2 ITM2B PDE5A HGD ITGB8 TAX1BP3 INAFM2 ANKRD28 LAMA5 OR2W3 ANGPT1 TTN RYR2 PDE3A MDK TUFT1 MEX3A ABTB3 ACCS SPX DHCR7 PARD6B HBA2 MAPK8IP3 FAM81B LEPROT ABCC3 GABBR1 SEC14L5 BEST1 QSOX2 SLC24A4 CLCN6 PLXDC2 RRAGC JKAMP CENATAC MFAP3L ASAH1 BNC1 DAPP1 KRT8 NR4A2 CCDC175 ACVR2A DNM3 BMP6 SLPI ADAM9 MPL EIF5AL1 VWA1 EPCAM ABO MORC1 LRP12 RERG GATD3 SERPINE1 DYTN FAM110C GRHL1 TREML1 STX1A ASAP2 PLA2G4A CCDC80 SLC8A3 NR4A3 RAB27B C6orf132 LMF1 ADAMTS5 TMEM45A SLC43A2 METTL25B DSP ELOVL7 PPBP RTKN BICC1 SLC2A11 RHPN2

Column: 12943_2025_2271_MOESM17_ESM.xlsx-PAAD-Identifications_of_DEGs_between_cancer_and_control_samples_of_PAAD_using_corresponding_exoRNA-seq_data
Genes (62): IER3 DOK4 MND1 ARG1 NHSL3 KRT8 ALPL DDAH1 DEFA3 NINL ADAMTS9 ERRFI1 SLC24A4 STAB1 RGL4 TEAD4 NT5DC2 P4HA2 S100P NACA2 TTC14 H2BC17 S100A12 MPO RAB6D VIPR1 TACC2 IGFBP2 BPI CDR2L KRT18 SOX17 LRP1 S100A9 LCN2 KRT23 TINAGL1 KCNJ15 POTEG CYSTM1 KRT19 HES6 PROK2 PGLYRP1 ITGB4 S100A8 TGFB3 H1-5 H3C3 NNMT ALB ADAMTS1 LRRC4 ADAMTS5 H3C14 RND3 KCNH2 H3C12 PTGR1 POTEI TM4SF1 SOCS3

Column: 12943_2025_2271_MOESM17_ESM.xlsx-PRAD-Identifications_of_DEGs_between_cancer_and_control_samples_of_PRAD_using_corresponding_exoRNA-seq_data
Genes (2151): CACNB1 CEP126 DNAJB5 SEC22C MTRF1L NF1 CD3G TGS1 HP ZNF850 SIGLEC9 MCF2L2 PTPRO DNMBP MTRR ROBO2 MTCL1 MXD3 SUPT3H PHF14 METTL8 BRD3OS DUS2 ACO1 EDEM3 CDCA2 CCDC80 PNPLA2 PREP SLC71A2 SCAI TCHH PRCC HEATR5A CALU CAMKMT UQCC1 SCUBE1 GULP1 AR MPZL3 METTL22 HYDIN ESPN ALPK3 NEFL FAH SLC36A4 RIMS2 SEPSECS HMGCS1 SCN2A NES MED25 NUDCD2 LCLAT1 ACVR2B SORBS2 ANAPC11 CUBN CCDC82 SLC35H1 MMP14 PMS2 RPGRIP1L BLTP1 PLEKHG4B RGPD4 SLC25A28 TRAPPC3 MEGF8 TAOK2 LGI1 MAZ POLR3B RSPH3 STK36 NBPF1 FSIP2 DHCR24 CEP131 SLC25A45 MCM7 OLFM1 EDRF1 TRAPPC13 CCDC187 PUM3 NECAP1 EPB41L5 DNAH6 KCNT1 STXBP4 MYO6 TMEM39A IGF2BP1 TTLL7 GSDMB RFFL TMEM18 CD276 EGFL7 EXOG CACNA1A NUP85 SORBS1 THRB PAIP2B APBB1 KCTD3 GLI3 NELL2 UTP15 KIF9 SACS FUCA2 EXT1 DOK6 ERO1B KIAA1671 SLITRK5 PPARG LPL ATG7 RAB18 FAR2 SRRT CPT1C PPARA BBS9 ERG28 AASS CEP43 MAST4 SIRT6 SLC4A7 MKI67 TAF1L RNF152 WDR87 IDUA NAA20 CHMP5 ANK3 CBR4 CNKSR3 RALGPS1 ELP4 NCOA6 DENND2A PDGFD DNAH2 ADAM9 DMD LHX9 PHF1 STARD8 ZCCHC3 TPMT KCNC4 MXRA7 TNS2 GDPD5 GTF2F1 B4GALT7 TDRD7 RAB5A USP6 ZNF583 PSMD14 NT5M KNSTRN SUMF1 TSNARE1 WLS MYO7A MRC2 FABP4 TMED3 CCDC71L RPS6KA5 MACROH2A2 MIPEP KCTD2 IFT172 EFR3B KIF20B RXYLT1 SLC22A16 EPN1 DNASE2 WRN PDE4A ZFP30 GDF11 BTBD8 IRF6 PLCXD3 INSR MINDY3 FAM120AOS PTPA ZNF480 SNX29 EPHB2 ZNF226 INO80C CEP83 LMO7 TSLIG3A AIRIM DNAJC6 MBTPS1 TUBGCP3 UNC80 EML6 HIP1 BMPR1A STXBP1 TG ZC3HC1 POLR1B EXOSC8 ZFYVE1 FAS RBBP8 C5 RELN RYR2 ZNF467 SLC35F5 CNOT10 LIMK2 RNF150 NKD1 ZFP28 ARAP3 MPHOSPH10 PTPRN SESN1 PCDH15 RHOC DNAJC13 AGL GTPBP10 LTF BEND7 TANC2 KHDRBS3 ACOX3 ASPSCR1 PRLR SCFD1 FRMD4A ATP7B ZMYM6 DNAJC17 AP3S1 ZNF622 TNC SLC1A2 LY9 CERS5 CLN5 PALLD RABL2B NAA25 CSTF3 ZNF208 TIGD6 TAF3 SLC38A9 KDM2B MAPK10 CIT KATNAL2 CDH2 OTOF MTLN HS2ST1 FREM2 C7 IP6K2 FIRRM USP8 HLF MYL6B DTWD2 TMEM91 PKD1L2 BTBD7 USP37 RFX1 WNK2 NUP58 MDGA1 CCDC88A QSOX2 PPIP5K1 CACNB4 PUS7L WDR75 IFT27 INTS7 DISC1 SMTN ZFHX3 NUDCD1 CHI3L1 DDR2 SLC9D1 PIP5K1B FBXL18 ZSCAN20 BCL3 ZNF32 HEY1 TRIM25 ZNF608 PDGFA CRACD PAN2 SIRPB2 CPNE4 FRY H2BC14 TTC9C KRT10 TRPM4 PIK3C2B ERLIN2 HMCN2 ABHD18 CADPS2 PER3 MCM2 TLK2 UEVLD SBK1 NIT2 EIF2B3 RMI1 GATA3 VEZT UBA5 MASTL HEXB TRMT5 EMP2 GPRC5A SYVN1 LARS2 PEX13 BSN NRXN1 CABLES2 MARCHF3 JAKMIP2 HDIP1 SCD ALG6 TELO2 OTUD3 COL27A1 MCTP2 CRIPT ZNF619 PDXK NFASC PCID2 IL1R1 ZNF462 PLXNA2 OBSL1 ACVR1 ADCY6 ZNF880 FLT1 SHCBP1 PLP2 ZFP82 CYB5A KIF1A NR1H3 STIL LOXL2 POSTN RIMS1 TRAF3IP2 PHF21B TMEM65 CXCR4 PRPF40B RUNX1T1 CHST15 OAS1 ALG5 SF3A2 AAR2 MYOM1 KIFBP TUFT1 KMT5A PDLIM2 PPP1R16A RAB32 KALRN FOXJ2 PCCB SCAPER RIOX2 CLIC5 ST8SIA5 ODF2L TANC1 CEP41 HSPA12B MRPL23 GEMIN5 PCSK7 NCAPG2 NDC80 GGCX MBD5 KSR2 NPAS3 SGSM1 KATNIP PIGG SCN8A ATP8B4 EGLN3 TCHP F5 FER STAMBP ING4 PAQR3 PHLDB1 ID4 ASPH CTSF SMARCA1 TTC38 LAMA3 BZW2 TUBE1 SRP19 DDX60 TYMP DST HSD17B4 SAMD4A AKR1E2 DLG2 ASCC3 KIZ WDFY3 IFT74 CHRNA4 GNL3 CDK5RAP2 CTSL DDX60L PCLO PMEPA1 CDC37L1 TLE2 VGLL4 RYR3 LPCAT4 UNC13A CDK2 ARHGAP17 FBXO42 INPP1 AURKB SYPL1 ALCAM RAVER1 SLC16A6 DDX55 ZNG1E COPS5 WASL LIN7A DDHD2 GALC NVL PALS1 COL5A2 MED4 PRR5 ABCB4 ZSCAN22 CPE EEPD1 HSPB8 DIS3L2 CLSPN SNX14 DNAJC1 GRIN1 RGL3 LIMS2 TMEM176B SIGMAR1 ITSN1 TTC19 SLC5A3 NAV2 ERP44 CFAP70 TMTC4 TMEM9 ABCC5 SERPINE2 NUBPL TMTC3 CAMKK1 BAIAP2L2 TMEM67 HM13 IBA57 GASK1B SEMA3A PAQR8 MZF1 TSLIG2 KIF3A SLCO2A1 ZNF571 AFAP1L2 EPRS1 FCGR2B SEC24D MMAA FAM234A ZNF549 FTSJ3 SIX4 ZNF429 MOK HDX SGPL1 MIA2 NPC1 RAB11FIP3 HBA1 CEP95 CGRRF1 AFAP1 DPP6 NMD3 TNR EXOC6 NRK GPT2 MLXIPL ZNF70 KRIT1 IKZF2 RAF1 KLHL21 PLSCR4 FKTN BCORL1 ZNF599 EFL1 MTO1 BCAR3 FHAD1 TVP23C AP3B2 MANBAL SEMA3B CEP112 STT3A IARS1 GGT5 COL4A3 DHX57 EXT2 NELFA SNX16 MFAP3 MMP25 SDK1 ITGA9 SPRED1 CRY1 ERCC4 ZNG1B EPB41L1 NWD1 PDXDC1 TRADD H2AZ1 RPH3A SPINDOC DCN ZNF273 EMP1 PCGF1 TBC1D22A TENM4 SHANK1 MAP1B GALNT5 HMGA2 PLCD3 CEP89 NFXL1 ATP8B3 PAX1 SZT2 PDE3A PIH1D1 ACTL6A SNCAIP TDRD9 THOC1 SLC12A5 FGGY IPO9 MOGS BIN1 NFIA MPDZ LSM8 MOBP KCNQ2 FAM120C G6PC3 B3GAT1 SYT7 PRMT2IP PPCDC SHANK2 KIAA0825 TRPM3 UNC5C PGM5 OSMR UGGT1 ZNF366 COL13A1 PTGR3 CFAP54 SCUBE3 TFAP4 P2RY1 KDM5B RECK PHLDB3 SPAG16 SBF2 CEACAM3 DELE1 COLGALT2 TPX2 ADCY1 ZBTB48 SEMA6A CEP63 RASSF1 ZNF397 ZNF280C TAF4B ECHDC2 DYSF LAMB1 ZNF761 TEX2 KYNU L3MBTL1 MYO5B TYW5 MAPK8IP2 CLMN YPEL4 NPNT MYT1L ROBO4 PDK2 NAA16 LPAR6 DDX10 KNTC1 NR6A1 PLOD2 ZNF347 GSTCD TMEM63B SBNO2 PAX5 EXOSC2 PITPNM1 ESR1 LAMTOR5 HSD17B12 KIAA1328 CDC14C FAM171B PIDD1 DNAH14 KIAA1549L GINS1 TMX1 ARHGEF7 SPEG IGFN1 NAA35 PARG ITGA1 TRIM46 POTEJ ZSWIM5 NKTR STYXL1 SLC8A3 EIPR1 LMO3 ZNF768 TMEM201 CARF FLG FHIP2B PXDN ARL6IP6 CDC7 STS SLC6A7 ALDH3A2 DOCK4 ACSS2 CCDC141 AHI1 MYO15A PLAG1 TTC9 PLEKHA6 CTSE NBDY DENND5B CDR2L HDAC2 PSMB2 DYNC2H1 GNAZ OGFOD3 FRRS1 FBN3 UBFD1 ROBO1 ERCC6 PEX26 KIF26A ONECUT3 ADCY9 TEC TMEM209 SNAPC4 WDR12 RFX3 ZCCHC14 SLCO5A1 AKR1C1 COPS7B FBXO3 ZFYVE27 DCAF16 UCK2 MYO5C DSC2 SLX4 MKS1 PIK3R3 TCTN1 SOX5 EIF2B2 HMOX2 CSMD2 TSTD2 CREB3L2 TMCO1 ARFGAP2 NBPF3 COL18A1 H2BC13 SUV39H2 SULF2 BCAS3 FANCC NPFFR1 HYAL2 SMG9 CWC27 ETAA1 PHF7 LMBR1L TP53I11 POLR2H GATAD1 ARMC2 CACNA1E TK2 ARL8A LLGL2 ATP1B1 CCNH DDOST REXO2 CACHD1 PARD3B CELSR3 HERC6 NDUFA9 BLNK MEIS2 VWF SPIRE1 TBC1D19 ZNF320 MOSPD1 NAPG PTPRM NAV1 MBD1 COL6A3 ANKRD36B SLC38A5 CNTNAP3B KLHL29 KLF1 PNPT1 YAP1 KIF21A TIMM17A SLC25A38 VPS11 TRIM62 RAPGEF4 POT1 RBMS3 EIF4EBP1 ERICH3 AGT ZNF316 POLE NUP37 MVK IZUMO1 RHOF NCKAP5 OSBPL1A MAP3K19 RAPGEF3 PLEKHA5 POLG2 PEX1 HR ZNF248 ZNF776 CHD7 TRMT11 TCEA2 DCBLD2 DOK2 GARS1 MCM10 FKRP AMY2B MON2 KDM1B LATS2 MBOAT1 GSK3A NOTCH1 ERBB3 ARHGEF9 GALNT6 HSPA12A AGAP3 THEM4 TPRG1 DAG1 PRDM11 TGIF1 STEAP4 DPY19L3 TIMM50 COPS9 AMOTL1 NKAIN3 VEPH1 COL12A1 GRIP2 NAT9 DDX20 RIOK1 NDUFS6 NEBL DNPEP PRDM15 KCNN2 IFT20 WWC2 COQ8B PLEKHG2 GLCCI1 XKR7 ULK4 TDG ZFYVE16 DLG4 FGD5 DNASE1 FOXM1 TSC1 COL7A1 TRERF1 RRP15 ADGRL4 PER1 PASK SLCO2B1 SLC1A3 DCAF11 PPP1R12B TMOD2 OSBPL10 MYH10 NCAPG FAM53C ATXN3 MCRIP2 TCAIM ALS2 AUTS2 TRPM6 PCNX2 UTP20 WIPI1 AFG1L PITPNM3 CNTROB PTPRU CFH HMGXB4 FGFR1 KIF14 SPNS2 QTRT2 PPP1R9A CHN1 LMBRD1 APOL2 GRAMD1B WWOX LRRC32 PDGFC EPHB4 SEPTIN10 AMOTL2 SMAP1 MAGOHB SDF2 CNTN2 SNAPC1 PACRGL PLEKHH1 DBT KLHL7 MAP3K20 CDK5R1 GPRC5C TMEM62 GKAP1 EIF2AK3 CREB5 C6orf120 TMEM132B HSD17B7 SLC39A14 AGPS MUC16 CCDC134 WDR35 PFKFB4 ZRANB3 CNOT12 EPS8 RIC8B FAT2 SLC6A17 LAMA1 ATP1B2 RBM12B HECTD2 MRPS2 ITGA2 MVB12A LRRC4C CLSTN3 ZNF738 ADA SNRPF PIGB LMBRD2 PTPN14 DNAJC11 SUSD3 ANKS6 RCCD1 AKT1 TATDN1 PLAGL1 NOC2L CALCRL FERMT2 C18orf54 CCSER1 TYSND1 ADGRL2 BICD1 PRUNE1 SPEF2 GNA11 DNM1 CSRNP2 DTNB SORBS3 SLC35E3 EPHA2 H2AC18 MYO1E PPIP5K2 SRGAP1 TERF1 TENM3 TMX2 DMPK MAP4K3 RRP8 ZNF398 LMLN LAMA2 PAWR INTU ENPP2 ANTXR1 ELP1 ZNF263 ZNF577 TTL FRAS1 OTX1 ZNF26 FANCM FOSB CHSY1 CMC1 FAM135A ELFN2 TBCK SPG7 SIPA1L2 SMARCE1 ALG3 IDH3G AOAH CDYL2 STARD9 SLC9A6 MFSD2A SPRED2 COQ7 ERN1 NAPB RGS5 DSE ADGRL3 STUB1 MTFMT AARS2 TARBP1 TRIM41 NFAM1 FEN1 NCAPD3 NEDD4 PYGM RRP1B DNAJC2 MAP2 ZNF66 SMAD1 GPR26 ZC3H6 CSRP1 MYH2 SLC30A4 ZMPSTE24 FADS1 CHD4 COL11A1 GCC1 SDR42E1 HEMK1 ADGRA3 CC2D2A SLC10A7 PTPRF PDE6B MKNK1 ALDH1A1 LST1 ARHGEF10L SHROOM3 TRIM2 ECH1 SCN4A SPATA6 DOCK3 SYTL2 TAMM41 SVEP1 MAGI2 AGO3 APIP ATRN ADAM19 SP2 GSTM4 PIGT DNAAF2 RAB11FIP5 CPED1 NPAS2 COL17A1 FAAP20 PALB2 FBN2 COL4A4 OXR1 PHLPP1 GPN1 MIGA1 BRSK2 JAG2 KITLG C14orf132 TTBK2 TET1 CA11 PCNX4 NEDD4L CLPTM1 DHX32 FGF1 ZC3H12C MGST1 LRIG3 TMEM44 BNC2 EPB41L2 MBD6 NBEA ZDHHC14 PBX1 DEPDC5 UGDH AFG2A PWWP3A MTMR2 MMP15 ARHGEF40 ETV5 LMTK1 INVS ZNG1A RXRB WASF1 KDM3A RUBCNL LRRC25 NDRG2 CDC6 MTAP MSH3 MYO15B RIMKLB AP1AR PLCB3 COL4A2 AFDN RPGR WDPCP SYT1 SRRM4 BRCA1 SH3YL1 EMC1 ZNF107 SMIM12 TRDMT1 NOPCHAP1 TYRO3 TTF2 BRIP1 MELTF ZFHX4 ZNF559 GARNL3 FKBP9 ABCC11 TACC2 SMIM8 KCNQ5 EPCAM PLXNB1 DRC8 MAGI1 MRPL13 INTS10 PCGF6 NBPF9 ALDH7A1 ABLIM2 STK3 CATSPER2 DLG1 SLC35A3 CADPS PFKM ANKRD26 NUP93 CHRM3 ETFB LPGAT1 MCAM TLE1 EMC10 ALDH1A2 RAPH1 DLGAP5 ATL1 WDR4 TTLL1 CPNE8 ADAM22 AK5 SLC7A8 DENND2B ELAPOR1 PIGP UQCRFS1 SLC12A9 C1orf159 MYH3 NCAPH WDR18 CFAP46 COL16A1 ARMH4 NT5C3B ADCY2 MORC4 ELP2 RFC4 FIS1 PRMT7 RANBP17 DPP4 CARD9 ALDH3B2 MAGI3 C2CD2 CASTOR2 SAT2 ABTB1 ADH1B CADM1 HELLS OSBPL2 PES1 CPAP PLCE1 GOLGA8B SLC20A2 FAT1 NAV3 CKB B3GALT5 SNTG2 CNTLN OSBPL6 FNDC1 TBC1D10A ERCC8 RELL1 LRP4 LIMD1 CYB561D1 ATP2B3 METRN GGH TRIP10 PRDM16 SLC35B1 MERTK RBM48 MPDU1 RIN2 RHBDF2 SCGB2B2 TMUB1 CSTPP1 RFTN2 IFT81 LTO1 PMM2 SLC12A2 IFI35 SHANK3 IL6R PTK7 PMS1 NME4 PTPRB DOCK1 NEB LONRF2 AK4 PPP1R10 EGFR LRRC57 THSD4 FLRT2 ATP6V1F GOLIM4 PAPSS2 KIAA1217 CDH11 PCBD2 PMP22 RPP30 PDE1C PRRG4 ST8SIA1 EIF5AL1 LRRC41 THAP7 LRRC3 USP30 TTC28 SMC2 PRRX1 EBF1 ALG8 WDR5 ABHD12 TBKBP1 ZNF350 FBXO22 MAP7 IDE ABCG1 DDHD1 GATA2 DMTF1 TRPC1 PELP1 GBE1 SLC41A1 HECW1 SLC22A15 TIAM2 ZNF224 HS1BP3 FER1L6 TIPARP ZNF704 PRR36 CEP290 PLEKHB1 LMCD1 NDUFV1 WDR3 DENND2C ABCA5 PLBD2 CFAP65 MTUS1 ZFYVE28 C1D SLC6A1 NOS1 MUC3A NR2C1 BRCA2 CAMLG KRT8 ASGR2 NBEAL1 TTN CD8B MAGED1 MANBA SLC25A12 HSPG2 KNDC1 RAPGEF5 APPBP2 IQSEC2 GUCY1A2 PPIL2 UGGT2 NLN SNX13 JPH4 C17orf75 DGKI HIVEP3 CLSTN2 SLC8B1 GRIK5 TMEM184B UNC13B UNC50 PABIR3 SOBP ST3GAL3 SLC4A2 EYA3 FZD5 GFM1 RAB3C CELSR2 CELF3 EXOC6B MICALL1 P4HTM INTS5 ZFPM2 CHST2 PHACTR1 PLCL1 NHSL1 ABCC8 A2ML1 RABL6 KIAA0586 MARCHF5 PC CMC2 CCDC85B DDX31 G2E3 PPIH ELOF1 PREX2 ZNF654 ZNF469 TOGARAM2 SGTA NUP43 MACC1 CECR2 ARHGEF11 LRSAM1 GDAP1 FAT4 IQCB1 PTMS MYRF HAX1 GTF2IRD1 PAXIP1 PRCP DGLUCY RAMP3 MMS22L PDLIM3 IFT38 RYR1 SYTL3 NXT1 TMTC1 TMEM161B FMN2 ADK TROAP AKR1C2 FAM162A ITGA7 GOLGA7B BUB3 KIF1B TIPRL CBFA2T3 FOXP2 COBL PPM1M DAAM2 SYNJ2 ZNG1F NMNAT3 SHISA4 SNRNP48 DYNC1I1 FCRL5 GRIK2 TEX9 SH3PXD2B ACSL3 OPCML TWNK ZNF528 MCPH1 NOVA2 PPIE PLXNA4 SLC38A6 CPNE2 RNASEL SYT3 ATP1A2 FARSB POLQ GANC SFXN2 DCLK2 PTPRD PRDM5 USP6NL TBC1D32 NUP88 PCTP ZGRF1 PKIA LAP3 TOX2 FLVCR1 ABI3BP DDB2 VKORC1L1 FMO5 FBXL2 NTRK3 CEP162 PSD3 RALGAPA1 PRR11 TMEM39B SEL1L3 HMGCR CNKSR2 KIF5A DPF3 PROSER3 RNF217 SNRPA1 ADAMTS1 PRKRA ELF3 LRRC40 TUBG1 SLC4A8 UFL1 CAMK2A CDC34 SRGAP3 MFAP1 PROX1 SEM1 CACNA1D CPS1 PABIR1 FAHD1 TCL1A ZNF793 HAUS8 PLCXD2 CSAD AKAP6 FMNL2 ST8SIA6 GALM SUCLA2 DLK1 CDON C6orf89 BTD CR1 NRP2 RIC1 LETM1 POTEI PPFIA3 MECOM CEBPD TEP1 WWC1 NAF1 NMNAT2 PDE7B COX10 GOLM1 OSBPL3 CENPE MAP3K9 UPF3B RBM43 FGFRL1 IGSF6 PIAS2 XIRP2 PGAP1 STUM ASPM COL5A1 BUD13 GPHN SLIT2 DDX1 TRIT1 RSL24D1 KCNJ6 HLCS FLVCR2 GFRA2 SMDT1 SESTD1 ATP6V1D RFX4 NEU3 CD59 RBSN MYO10 VWA8 COLQ COMMD10 PLCB1 AACS LSAMP ATR DAGLA USP19 CFL2 MYBL2 PRKCG CSNK2A1 MRTFB TNFRSF25 ABCA13 PRKCE MEST WDR27 CACNB2 COQ9 BAHCC1 PKD1L1 CSNK1E CHM ADAM15 ACSF3 LOXHD1 SLC24A1 TTLL5 GABRG2 EFHC1 CRYBG3 ATP10D FGFR3 FANCD2 GNAI1 POLR1C PFAS APOB PIEZO2 MYEF2 DNAH17 SLC2A13 ENAH GATB ENOSF1 SSBP2 TMEM87B COPB2 ATP8A2 SMPD3 RPS6KA4 POLR1A EPN2 RAB30 POU2F1 ZKSCAN2 CMBL ADAMTS17 PDE4DIP SH3BP4 CYP2E1 TJAP1 DNAAF5 ZNF703 ATRIP LAMA4 N4BP2 SH3RF1 CEP135 NPR3 RAB6C HACD3 RUSC2 FCGR2C DCC MAST1 KIF1C DDAH1 SLC39A8 PLIN2 RAB3GAP1 RTTN TMEM68 ADGRF5 PLD1 VPS4A KCNJ2 MCF2L CTSK OSER1 SERAC1 MAP3K13 NUGGC ALOX12 C1orf35 PLK1 KIF27 MROH1 CANT1 PPME1 PTPRG CEP152 NRXN3 GSE1 DBI COG6 RAPGEFL1 INTS14 CENPH FHL2 DTNA KCNMA1 BBS2 SH3TC2 TATDN3 COPS7A FEZ1 TPD52L1 LMTK3 PRUNE2 TMPRSS4 NRCAM NHSL3 TFG HECW2 UAP1L1 RING1 ERICH1 CPLANE1 WDR62 ITPKC UHRF1 SMC6 ADCY5 RARA FAM114A1 ZNF605 WIZ ATP6V1H TSHZ2 LMAN1 NADSYN1 CDKN2C NEK1 VPS52 SLC25A11 DCBLD1 BPNT2 CAPN10 GALNT7 ZC3H14 THUMPD2 ZNF618 ABHD6 TENM1 TIMM17B CCDC149 MIA3 TRIB3 CDKAL1 MASP1 CEACAM1 EPM2A EPHA7 CD300A TSGA10 JAG1 PDE8A ATAD2 SLC44A1 RUFY2 ECD DUT TUBB1 SRPRA IFT25 LRATD2 NPHP4 ANKRD36C IRS1 TAF4 ERLEC1 DOCK7 NRP1 DRAM2 MYLK3 RGS7 ARMC9 MYO1B CAMTA2 MBD3 KIRREL1 TTC21B GRIN2B NTPCR RGPD3 ETFDH EVPL IL1RAP RAVER2 PLEKHA3 PDE10A IFT122 SLC37A3 ZNF346 LAMC1 TCEA3 CTPS1 TF RAD51D CR2 CDC20 KANSL1L PRKCZ PAM TCEANC2 GMDS ADARB2 RGS14 CFAP92 TM2D3 MUC12 FLNB COL5A3 ACD ZNF117 GPALPP1 C2CD3 ALPK1 TMEM14B PRG4 MYDGF HINFP ZNF12 POGLUT1 KIF23 TBX2 KLHL38 SERPING1 INPP5F SDC3 MAP3K10 ACYP2 MEX3A DPH6 SEMA3D ZNF385D AFF3 SASH1 PROM2 EIF2S3B SYNPO2 MRPL22 MAN1C1 ANKRD42 PLOD3 ARHGEF28 SLIT1 NAA60 NAT10 SEZ6L GPSM2 SIX3 CSPP1 WWP2 HEATR3 ZNF677 ARID1B MTNAP1 CROT PLEKHA7 MYH14 GAN APBB2 PCDH9 METTL4 SNAP25 PSMD1 OSTM1 SNRPN RARS2 ABCA8 MYSM1 PNPLA7 ONECUT2 TMEM192 TBC1D2 SPTA1 VTI1A CEP128 HS6ST1 C4orf33 ITGAV SEPTIN8 EML2 ARL13B LCA5 SGCE SENP2 SLC22A5 BBS4 CARD14 MMAB ZNF423 FANCI JAKMIP3 TENM2 TLN2 TPM4 DNAH5 SLF1 GLT8D1 ESRRG FBN1 AKAP12 PUS7 LGR4 PLEKHG4 EBF3 SNX22 MCC CYB5R3 THAP6 RBM28 BLM KLHL27 MYRIP ATXN7L1 NTRK2 PLCB4 ZNF136 SCARB1 PARP6 RND3 SLC4A3 STAG3 MRPS5 PTPRZ1 PRKAR1B LAMB2 IGFBP2 MTERF1 CAMSAP2 RCC1L RBFOX1 ROBO3 FBLN5 FADS2 KIF21B CMYA5 LMBR1 APEX2 UGCG RRBP1 KLHL3 RUNDC3A CHD5 ROMO1 FIG4 LIMCH1 SATB2 ACSM2B MAN2C1 MTBP ATP6V0A2 ITGB3 USP46 ZNF589 METAP1D ADAMTS9 LRRK1 CACNA1B ST6GAL2 USP53 MGMT SH3BP5L DPM1 PPFIA4 TCTN3 PHF13 KIF5C INTS6 TMEM268 TNFRSF11A FAM13A PCSK5 DIP2C PKD2 CELF4 SLC41A3 NSUN4 A4GALT POTEG SEZ6L2 PTPN13 SYNPO2L BTN2A2 MYOF GNPDA2 RPS26 POTEF AGAP1 CYP4V2 SH3D19 DGKH ECT2 POMT2 BFAR MSI2 ADAM28 CCDC22 VANGL1 APLP1 SOX9 ARID5A DNAJC10 RMND1 PSMA1 TBC1D16 TPD52 MIER3 HOOK1 ARK2C TASP1 SPATS2 RASSF8 SPTLC1 SAMD12 SPOCK1 NUDT9 DEPDC1B MTA3 SPTBN4 RAB3IP DPY19L4 ASTN2 CTPS2 ADGRV1 NOVA1 CUL9 CLIP4 KANK1 FLNC FRK SLFN12L CHPF PKNOX1 STAB2 IPO11 USP13 CRELD2 ABRAXAS2 SRGAP2B TGDS SNRPB TMEM132A RAB3B CPT2 ACER3 MGST2 EZH2 EXOSC7 FARP1 SELENOS NHLRC3 CDK5RAP1 NRG1 ARFGEF3 BCAN PCMTD2 TMEM168 ADGRG6 LARGE1 HMCN1 SRRM3 L3MBTL4 ZNF562 COL4A1 EPS8L3 PTPN21 SERPINH1 ZNF195 NHS IGF1R ADD2 FLT4 ARHGAP12 PHGDH MAPKAPK5 ABCG2 CLUH F13A1 CX3CL1 SYN3 ATPAF2 AK9 ZNF512B GVQW3 NCS1 GRID2 HDDC2 MYOM3 KCNJ15 POLR3A PTRHD1 PCGF3 NOTCH3 RSRC1
